Gene lists read by software from the paper's tables and supplementary files (Rummagene). Names were converted to human gene symbols, whatever the organism studied; row order is not kept.

Genes (6): ABCG2, CXCL12, GAPDH, MGMT, SPP1, VEGFA
Column: v1.xml-Table_3-Gene

Paper: PMC8049977
